Source: Rummagene, which extracts columns of genes from supplementary tables. Genes are given as human symbols even where the study used another organism, and not in the table's order.

Genes (5): BATF3, CCL5, PAG1, SEMA4A, STAT6
Column: 41598_2019_Article_46665.nxml--Gene
Caption: of the additive and dominant Cox proportional hazards model analyses are summarized in Table **3**  Summary of the most significant associations of immunomodulatory ieQTLs with overall survival among MPMs, under the additive and dominant models (adjusted for age at pathological diagnosis, sex (male vs. female), Ashkenazi Jewish status (yes vs. no), primary tumor histologic subtype (superficial-spreading vs. nodular vs. desmoplastic vs. acral-lentiginous vs. lentigo-maligna vs. other), and AJCC staging at diagnosis)Dominant ModelBATF3CCL5SEMA4APAG1STAT6

Paper: PMC6629847
